Paper: PMC5795649
Source: Rummagene, which extracts columns of genes from supplementary tables. Genes are given as human symbols even where the study used another organism, and not in the table's order.

Column: zjev-7-1422674.nxml--Antigen
Caption: CD73, CD90 and CD105, and lacked the expression of CD14, CD19, CD45 and HLA-DR (**Table 3**)  Surface marker expression (%) of undifferentiated AT-MSCs analysed by flow cytometric analysisCD14CD19CD34CD45CD54CD73CD90CD105HLA-DR
Genes (7): CD14, NT5E, CD34, PTPRC, THY1, CD19, ICAM1
